Gene lists read by software from the paper's tables and supplementary files (Rummagene). Names were converted to human gene symbols, whatever the organism studied; row order is not kept.

Genes (7): CXCR4 FN1 LDB3 MYH7 TNNC2 TNNI2 TNNT3
Column: medscimonit-26-e925179.nxml--Genes
Caption: The upregulated and downregulated expressions of these 7 genes were different in different groups (**Table 1**)  Expression of 7 hub key genes in different subjects in different groupsExpressionFN1CXCR4TNNT3TNNI2TNNC2MYH7LDB3

Paper: PMC7570825
